Gene lists read by software from the paper's tables and supplementary files (Rummagene). Names were converted to human gene symbols, whatever the organism studied; row order is not kept.

Genes (8): GAPDH, PFKFB3, IL10, HK1, TET2, HK2, IL6, IL17A
Column: 12903_2024_Article_5080.nxml-Table_1-Gene

Paper: PMC11529006
